Paper: PMC4433116
Source: Rummagene, which extracts columns of genes from supplementary tables. Genes are given as human symbols even where the study used another organism, and not in the table's order.

Column: pone.0127073.s001.docx-0-Abbreviation
Caption: 26 were of potential biological relevance in the transplanted liver and are listed in **S1 Table**  GOmir analysis of microRNA 22.Summary of GOmir analysis of microRNA 22 (miR-22) predicted gene targets of potential biological relevance in determining outcome in donation after cardiac death (DCD) liver transplantation of early graft dysfunction (EGD) or primary non function (PNF). GOmir combines the predicted target genes of TargetScan, miRanda, RNAhybrid and PicTar using computerised prediction algorithms supplemented by the experimentally supported targets from TarBase.(DOCX)  Click here for additional data file
Genes (25): RGS2 RBM15 SLC2A1 FBXW7 ARFIP2 STK39 NDEL1 PTPN9 ERBB3 SIRT1 COPS7B WDTC1 CHD9 AKT3 MECP2 TLK2 TYRO3 EPC1 IPO7 ZFYVE9 PDSS1 BTG1 JARID2 BRSK2 TRIB2

Column: pone.0127073.s002.docx-0-GENE_NAME
Caption: in the present model of discriminating DCD liver quality and outcome are listed in **S2 Table**  Predicted targets of microRNA 22.Summary of genes and pathways affected by a microRNA 22 using the prediction software of DIANA-TarBase 6.0 (microT-4) for KEGG (Kyoto Encyclopedia of Genes and Genomes) pathways enrichment.(DOCX)  Click here for additional data file
Genes (8): PTCH1 PSMB2 YARS1 CBL PPARA PSEN1 PIP4K2B ATP6V1A
